Paper: PMC5766494
Source: Rummagene, which extracts columns of genes from supplementary tables. Genes are given as human symbols even where the study used another organism, and not in the table's order.

Column: 41598_2017_18428_MOESM2_ESM.xlsx-Sheet1-Human_Placental-Derived_Adherent_Stromal_Cells_Co-Induced_with_TNF_a_and_IFN_g_Inhibit_Triple-Negative_Breast_Cancer_in_Nude_Mouse_Xenograft_Models
Caption: that correlated (p < 0.05) with either the anti-proliferative or pro-proliferative response (Supplementary Dataset **S1**)  Supplementary Dataset S1
Genes (591): AARS1, ABCA5, ACOT12, ACP2, ACRBP, ACTG2, ACVR2B, ADAM29, ADAMTS18, ADAMTS3, ADAMTSL4, ADCY8, ADGRA2, ADGRD1, ADGRF1, ADGRG3, ADGRL1, ADORA3, ADRA1A, AFF3, AGTR1, AGXT2, AHCTF1, AHRR, AICDA, AKAP3, AKAP9, ALDH8A1, AMY1C, ANGEL1, ANGPT1, ANKRD12, ANKRD31, ANKRD60, ANKS6, ANO3, ANO7, ANXA4, AOC2, AP4B1, APPBP2, ARG2, ARHGAP11A, ARL11, ARPC1B, ASB17, ASPN, ASXL3, ATF2, ATF7IP, ATG2A, ATP1A3, AURKA, BACH1, BANK1, BAZ2A, BAZ2B, BBS2, BEND7, BRAF, BRD7, BTNL8, C12orf71, C19orf44, C1orf141, C9orf78, CACNA1A, CACNG5, CAGE1, CAPN1, CAPN10, CASP14, CBL, CBX8, CC2D2B, CCDC137, CCDC142, CCDC150, CCDC83, CCDC87, CCKBR, CCNT1, CCR7, CD164, CD200R1, CD2AP, CD74, CD93, CD96, CDC14A, CDC25C, CDC42BPA, CDH24, CDH26, CDK13, CDK5RAP2, CDO1, CEP112, CEP192, CEP295, CEP70, CFAP206, CFAP69, CHMP5, CIC, CLDN18, CLK2, CLNK, CLOCK, CLPX, CLSPN, COG1, COL19A1, COL2A1, COL9A3, CPB2, CPD, CPEB3, CREB5, CREG2, CRNN, CROCC, CRYBB2, CRYBG2, CRYBG3, CSNK2A1, CTAG2, CTSK, CTU2, CUL2, CWC22, CYB5R4, CYTH4, DAXX, DBT, DCAF12L2, DCDC1, DCHS1, DENND1B, DENND2D, DENND6B, DHX16, DIAPH2, DIS3L, DLGAP4, DLK2, DLX6, DMRT2, DMRTB1, DNAI4, DNAJB12, DNTT, DOCK1, DPPA5, DPY19L4, DRC11, DRC7, DTL, DUOX2, DYRK2, EDN2, EFCAB12, EFCAB14, EFHB, EIF3B, EIF4B, ELFN2, ELK3, EMSY, EPHB4, EPS15, ERAP1, ERCC3, ESF1, ESYT1, ETAA1, EXOSC10, EXTL3, FAM13A, FAM171B, FAM234B, FAM78B, FBF1, FER, FES, FGB, FHIP2A, FHIP2B, FKTN, FLT1, FMR1, FMR1NB, FNIP1, FRS2, GABRB1, GAREM2, GCC1, GDF9, GFRAL, GHSR, GLYAT, GOLGA5, GOLGA6C, GOLGA8A, GPN3, GPR85, GRID1, GRK7, GSAP, GSDMB, H1-3, HAUS3, HAUS5, HDAC2, HEMGN, HES1, HID1, HKDC1, HPGDS, HPSE, HRC, IFNA14, IGF2R, IGFBP6, IGSF5, IKZF3, IKZF4, IL1RAPL1, IL36R, ILDR1, ILK, INPP5A, INTS3, IQCN, ITGA11, ITGB6, ITIH1, ITIH5, JADE3, JAG1, JMJD8, JSRP1, KANSL1L, KCNA5, KCTD3, KDM7A, KIAA0408, KIAA0825, KIF24, KIR2DL3, KIRREL1, KLF5, KLHDC10, KLHL18, KLHL20, KLHL7, KRABD5, KRT12, KRT34, KRT35, KRTAP10-12, KRTAP21-1, LAIR1, LATS1, LCE2B, LDLRAD3, LENG8, LGALS3BP, LGALS4, LGSN, LIMD1, LIMK2, LIPC, LNPK, LPIN2, LRIF1, LRIT2, LRP5, LRRC56, LRRIQ4, LSP1, LUZP2, LYNX1, MAGEB10, MAGI2, MAOA, MAP2K1, MAP4, MAP4K3, MAP7D3, MAPDA, MARK4, MBOAT1, ME3, METTL23, MFAP3, MFRP, MGAM, MGAT4C, MKNK2, MLH3, MOGS, MORC2, MORC3, MPZ, MRGPRX1, MTARC2, MTCL2, MTTP, MYBPC1, MYL7, MYLK2, MYO1F, MYO6, MYO7B, MYORG, NANOGP8, NBR1, NCEH1, NCSTN, NEFM, NELFCD, NFATC3, NFYC, NLRC5, NME7, NMRK1, NOC3L, NOG, NOL8, NOP53, NOSIP, NPR2, NRXN2, NSD1, NTMT1, NUP107, NUP54, NUTM2F, NXPE3, OBI1, OCRL, OIT3, OR10G7, OR10X1, OR13A1, OR1S1, OR2AG1, OR2T11, OR4M2, OR51S1, OSBP, PAX3, PBX3, PCDH11X, PCDH12, PCDHB2, PCDHGA10, PDE10A, PDE11A, PDE3A, PDGFRA, PDGFRL, PELI2, PEX12, PFKFB2, PGR, PHLPP1, PHPT1, PIGO, PITPNC1, PJA1, PKDREJ, PLA2G3, PLCB4, PLEKHG2, PLEKHG5, PLEKHH3, PLK3, PNMA3, PNPLA7, PNRC1, POLN, POLR2G, POPDC1, POU5F1B, PPP1R2, PRG4, PRKAR2B, PRKRA, PROM2, PROX1, PSPH, PTCH2, PTEN, PTPN12, PTPRF, PUS10, PZP, QRICH2, RAD54B, RALGAPA2, RAPGEF2, RASAL1, RELCH, RERGL, RGL3, RIOK2, RMDN1, RNASEH2A, RNF111, RNF150, RNF19A, RNF20, ROS1, RPP40, RPS6KA3, RRAGD, RTP1, RUFY2, SACK1H, SACS, SAMTOR, SAP130, SAV1, SCAF1, SCAPER, SCMH1, SCN3A, SCN8A, SCP2, SDF4, SEMA3E, SEMA4A, SENP1, SENP5, SEPSECS, SEPTIN12, SERPINA11, SERPINF1, SF1, SFMBT1, SH3RF2, SIGLEC10, SIPA1L2, SIRT4, SLC10A5, SLC12A7, SLC13A5, SLC19A2, SLC1A3, SLC22A14, SLC24A3, SLC44A1, SLC51A, SLC52A2, SLC5A7, SLC6A11, SLC6A17, SMPDL3A, SNED1, SORBS3, SOX17, SP4, SPAG5, SPARCL1, SPATS2, SPMIP3, SPO11, SPRED2, ST8SIA5, STK32A, STXBP5L, SUPT20H, SYCP2, SYNM, SYNPO2L, TACR1, TACR3, TAF1, TAF3, TAOK2, TAS2R1, TBC1D1, TBCCD1, TBCD, TBCK, TBR1, TGFBR2, TGS1, THOP1, THUMPD3, TJP3, TLN1, TLR1, TLR8, TLR9, TM4SF4, TMEM177, TMEM237, TMPRSS13, TNFSF11, TOR1AIP2, TRDN, TREML2, TRIM49, TRMT6, TRMT9B, TSTD2, TTC13, TTC14, TTYH2, TUBB8, TYK2, TYRO3, TYW1, U2SURP, UBAP2L, UBASH3B, UBE2I, UBE2Q1, UBE4A, UBE4B, UBOX5, UFC1, UQCC1, UQCC4, URGCP, UVRAG, VCPIP1, VHL, VPS35, VPS4A, VPS54, VPS8, VWA7, WDR11, WDR19, WFIKKN2, WHR1, WWP2, XKR7, ZBTB10, ZBTB7B, ZCCHC14, ZFP28, ZFPM2, ZFYVE26, ZIM3, ZMYM5, ZMYM6, ZNF117, ZNF135, ZNF138, ZNF248, ZNF25, ZNF256, ZNF273, ZNF280C, ZNF282, ZNF397, ZNF425, ZNF438, ZNF440, ZNF445, ZNF483, ZNF493, ZNF518B, ZNF548, ZNF571, ZNF592, ZNF627, ZNF641, ZNF644, ZNF695, ZNF70, ZNF708, ZNF737, ZNF747, ZNF76, ZNF766, ZNF780B, ZNF786, ZNF8, ZNF850, ZNF98, ZNF99, ZPR1, ZRANB3, ZSCAN29, ZSWIM4
